Paper: PMC9951011
Source: Rummagene, which extracts columns of genes from supplementary tables. Genes are given as human symbols even where the study used another organism, and not in the table's order.

Column: atm-11-03-149.nxml--Gene_names
Caption: the information of the top 20 genes of the cross-gene species is shown in **Table 4**  Information of the top 20 crossover genes sorted by logFC absolute value from high to lowTREM2CD14COL24A1PLAUFTHL17ADCY4CAPNS2KCNA5C1orf162HCKKYNUFPR1CD72ICAM1CD1ECCDC15SLC7A7FCGBPTMEM106AOXTR
Genes (31): ASGR2, CCL2, CD14, CD163, CD300C, CD33, CIZ1, CLDN16, CLEC10A, CXCL6, CYBB, EGFLAM, EIF4A2, FAM20C, FPR3, FZD7, HAS2, HLA-DRA, KCNA5, KDM4D, MARCO, MYO16, OXTR, PDZRN4, RNASE1, SHC4, SPOCK3, STAB1, TREM2, VSIG4, ZNF572
